Paper: PMC10288522 (part 2 of 2)
Gene lists read by software from the paper's tables and supplementary files (Rummagene). Names were converted to human gene symbols, whatever the organism studied; row order is not kept.

Column: Data_Sheet_2.xlsx-6_DEG_list-Unnamed_21
Caption: a threshold cut off of value log2FC > | 1| and q-value < 0.05 (**Supplementary II-6**)  Click here for additional data file
Genes (1062): ABCA4, ABCD1, ABHD17B, ACOT7, ADAMTS1, ADAMTS7, ADAT2, ADD2, ADGRB1, AFAP1L2, AFDN, AFMID, AGL, AGMAT, AHSG, AIFM3, AK8, AKIRIN2, ALAD, ALDH4A1, ALDH8A1, ALDOB, AMBN, AMDHD1, AMMECR1, ANAPC1, ANGPTL7, ANK3, ANOS1, ANP32A, ANP32D, ANXA3, APCDD1L, AQP1, AREG, ARHGAP28, ARHGAP4, ARHGAP42, ARL15, ARL4C, ARL8B, ARMCX2, ARPP19, ARSI, ASCL4, ATG4B, ATMIN, ATP13A2, ATP13A4, ATP6V0E2, ATP6V1C1, ATP6V1D, ATP6V1E2, ATP8A2, ATRNL1, AUNIP, AVL9, B3GAT1, B3GNT5, B3GNT8, B4GALNT2, BAG2, BAG4, BAIAP2L1, BAIAP2L2, BAMBI, BARX2, BASP1, BAZ1A, BCAS1, BEND3, BEST3, BEX4, BFSP1, BLOC1S4, BMP2, BMP4, BMP7, BMP8A, BMPER, BNC1, BNC2, BNIP3, BRAF, BRCA1, BTC, BTG3, C10orf67, C12orf75, C15orf62, C1orf74, C2CD4C, C4orf46, C6orf141, C8orf58, C9orf85, CA2, CAB39L, CABYR, CACNA1C, CACNA1E, CADM2, CALB2, CALCA, CALD1, CALHM4, CAMK2N1, CAPN12, CAPN14, CAPN8, CAPNS2, CARD16, CARMIL1, CASP1, CAST, CASTOR1, CATSPERD, CBLN2, CBS, CCDC34, CCDC85C, CCDC88B, CCHCR1, CCNA2, CCNB1, CCNB2, CCNO, CD164, CD320, CD72, CD82, CDIP1, CDK1, CDKN2AIP, CDKN2B, CDRT15L2, CDS1, CDSN, CECR2, CELF4, CELSR1, CELSR2, CEMIP, CENPK, CENPW, CEP43, CEP55, CERS6, CETN3, CFAP251, CFAP45, CFAP57, CFAP58, CGA, CGREF1, CHAC1, CHAD, CHAT, CHCHD7, CHIA, CHMP4B, CHN2, CHPF, CHRAC1, CHRDL2, CHST2, CIMIP5, CITED1, CITED4, CKS2, CLASP1, CLDN11, CLDN14, CLDN17, CLDN19, CLHC1, CLIC3, CLIC4, CLTB, CMTM7, CMYA5, CNGA1, CNPY4, CNTLN, COBL, COL16A1, COL8A1, COL8A2, COMP, CPLX3, CPT1A, CPXM2, CREB5, CRHR1, CRKL, CRLF1, CRNN, CRYAA, CSDC2, CSPG4, CST1, CST2, CTNNB1, CTNND1, CTNND2, CTPS1, CTSB, CTU1, CTXN1, CUX1, CWH43, CYFIP2, CYP24A1, CYP27B1, CYP39A1, CYRIA, DACH1, DAPL1, DAZ1, DAZ2, DAZL, DCBLD1, DCUN1D1, DEPDC7, DIAPH3, DISP2, DLEC1, DLGAP3, DLX1, DLX2, DLX3, DLX4, DMBT1, DNAAF2, DNAH14, DNAJA1, DNAJB1, DNAJB13, DNAJC18, DNAJC6, DNAJC7, DNAL1, DOCK8, DOK4, DPEP1, DPH3, DRD2, DSC2, DSG3, DSG4, DUSP14, DUSP2, DUSP5, DUSP8, DYNC1I1, DYNLT3, DZIP1, E2F2, EAF1, EDN2, EFHD1, EFL1, EFNA5, EFR3B, EGF, EGFL6, EGR1, EHD3, EIF2B2, EIF2B4, EIF2S2, EIF3J, EIF4E, EIF4EBP1, EIF5B, ELF5, ELFN1, ELOVL6, ENC1, ENDOD1, ENGASE, ENTPD3, ENTPD7, ENTPD8, EPB41L4A, EPB41L4B, EPGN, EPHA10, EPHB3, ERC1, ERICH4, ERICH5, ESS2, ETNK2, ETV3, EVA1A, EVX1, F11R, FABP4, FABP5, FABP9, FAM107B, FAM151A, FAM178B, FAM241B, FAM43A, FBLIM1, FBXO17, FBXO28, FGF1, FGF18, FGF22, FGF5, FGG, FHDC1, FHL2, FHOD3, FLRT3, FMN1, FMNL3, FNBP1L, FNDC11, FOXE1, FOXI2, FOXN1, FRMPD1, FSD1, FUNDC1, FZD10, FZD3, FZD6, FZD7, FZD8, GABRP, GALNT14, GALNT15, GALNT3, GAS2, GAS2L3, GATA3, GBP3, GCC2, GCLC, GFRA2, GFRA3, GJA1, GJA3, GJB2, GJB6, GLB1L2, GMCL1, GNAI3, GNG4, GOLGA7B, GOLM1, GPATCH2, GPC6, GPR152, GPR161, GPRC5D, GRID1, GSDMB, GTF2A2, GTF2E2, GTF2IRD1, GYG2, H2AC11, H2AC13, H2AX, H2BC18, H2BC7, H3C12, H4C1, H4C13, H4C2, H4C4, HAMP, HAS3, HBS1L, HDIP1, HEG1, HEPH, HERC4, HES2, HES4, HES5, HES6, HHIP, HIF1A, HIF3A, HIP1R, HMGA2, HOMER1, HOOK1, HOPX, HOXA3, HOXC13, HS1BP3, HSBP1L1, HSPA2, HSPA4L, HSPB3, HSPH1, IAPP, ID3, ID4, IFNE, IFRD1, IFTAP, IGFBP2, IGSF9, IL38, IP6K1, IQSEC3, IRX2, ISCA1, ITGB3BP, ITGB6, IVL, IZUMO2, JAG1, JMY, JPT2, KALRN, KANK3, KCNH3, KCNJ16, KCNK10, KCNK2, KCNQ3, KCTD6, KIAA1671, KIF1B, KIF21A, KIF26A, KIF4A, KIF5C, KLF17, KLHDC8A, KLK12, KLLN, KRABD3, KRT16, KRT25, KRT26, KRT27, KRT28, KRT31, KRT32, KRT33A, KRT33B, KRT34, KRT35, KRT36, KRT38, KRT39, KRT40, KRT71, KRT72, KRT73, KRT74, KRT75, KRT80, KRT81, KRT82, KRT83, KRT84, KRT85, KRT86, KRTAP1-1, KRTAP1-3, KRTAP1-5, KRTAP10-1, KRTAP10-10, KRTAP10-11, KRTAP10-12, KRTAP10-2, KRTAP10-3, KRTAP10-4, KRTAP10-5, KRTAP10-6, KRTAP10-7, KRTAP10-8, KRTAP10-9, KRTAP11-1, KRTAP12-1, KRTAP12-2, KRTAP12-3, KRTAP12-4, KRTAP13-4, KRTAP16-1, KRTAP17-1, KRTAP19-2, KRTAP19-4, KRTAP19-7, KRTAP2-1, KRTAP2-2, KRTAP2-3, KRTAP2-4, KRTAP20-2, KRTAP23-1, KRTAP24-1, KRTAP26-1, KRTAP29-1, KRTAP3-1, KRTAP3-2, KRTAP3-3, KRTAP4-1, KRTAP4-11, KRTAP4-12, KRTAP4-16, KRTAP4-2, KRTAP4-3, KRTAP4-4, KRTAP4-5, KRTAP4-6, KRTAP4-7, KRTAP4-8, KRTAP4-9, KRTAP5-1, KRTAP5-10, KRTAP5-11, KRTAP5-2, KRTAP5-3, KRTAP5-4, KRTAP5-5, KRTAP5-6, KRTAP5-7, KRTAP5-8, KRTAP5-9, KRTAP9-1, KRTAP9-3, KRTAP9-4, KRTAP9-6, KRTAP9-7, KRTAP9-8, KRTAP9-9, LAMC2, LAMP5, LANCL3, LAP3, LAYN, LCMT1, LDHB, LDOC1, LEF1, LETM2, LGALS1, LGR4, LGR5, LHFPL1, LHX2, LHX3, LIN7A, LINGO1, LINGO2, LIPK, LKAAEAR1, LMNB2, LOC730098, LONRF2, LOXL2, LPAR3, LPCAT2, LPIN3, LRAT, LRATD1, LRATD2, LRP2, LRRC15, LRRC4, LSM14B, LSMEM1, LTBP2, LTK, LY6G6D, LYG2, LYPD5, LYPD6, LYPD6B, LYVE1, LZTS1, MAGEA6, MAGED4B, MAGI1, MAP3K20, MAP3K5, MAP7, MARCHF3, MARCKSL1, MARK2, MARVELD3, MATCAP1, MCC, MDFI, MED21, MED22, MEMO1, MEST, METAP2, MEX3A, MFSD2A, MFSD6L, MGARP, MGAT5, MICAL2, MICAL3, MIER3, MITF, MLLT11, MME, MON1B, MOSPD1, MPIG6B, MPPED2, MRC2, MREG, MRGPRG, MSI2, MSX1, MSX2, MT1B, MT1G, MT1H, MT4, MTCL1, MTHFSD, MTSS1, MTURN, MTUS1, MUC5B, MYCN, MYH14, MYMK, MYO1B, MYPN, NALCN, NALF2, NAV2, NBDY, NCKAP5L, NEFH, NEK4, NELL2, NETO2, NEU2, NFIC, NFIL3, NKAIN3, NME7, NRAP, NRARP, NRAS, NRBF2, NRG1, NRP2, NSG1, NSMCE4A, NT5DC2, NTN4, NTRK2, OBSCN, ODC1, OMA1, ORC6, OTOP2, OVOL1, OXCT2, OXGR1, OXR1, PADI1, PADI3, PADI6, PALMD, PANX1, PARM1, PCDH11Y, PCDH7, PCDH8, PCSK1, PCSK6, PDCD4, PDE4DIP, PDGFC, PDLIM4, PDLIM7, PDZRN3, PEG3, PFN2, PHACTR1, PHF21B, PHGDH, PHGR1, PHKA2, PHLDA2, PIEZO1, PIGF, PINLYP, PIRT, PITHD1, PKP1, PLA2G2E, PLA2G4A, PLB1, PLCD1, PLEKHG1, PLEKHG4B, PLK3, PLOD2, PLXNA2, POLR2F, POLR3G, POMC, POU4F1, PPFIA1, PPFIBP2, PPIG, PPME1, PPP1R14A, PPP1R1C, PPP1R2, PPP1R3C, PPP2R1B, PRB4, PRC1, PRELID3A, PREP, PRICKLE1, PRIMA1, PRLHR, PROB1, PROC, PROCR, PRPF4, PRR7, PRR9, PRRG4, PRSS53, PSD, PSD4, PSMC1, PSORS1C2, PSRC1, PTAFR, PTGFRN, PTH2, PTP4A1, PTPN14, PTPRT, PTRH1, PWWP3B, PXDN, PYGL, QSER1, RAB18, RACGAP1, RAD50, RAI14, RAMP1, RASAL2, RASSF9, RAVER1, RBMX, RDM1, RELL1, RELT, RERG, RFLNB, RGMA, RGPD5, RHCG, RIDA, RIMS2, RIMS3, RMND5A, RNF145, RNF152, RNF182, RNF19B, RNF222, RNF224, RNF225, RNF32, RNF39, RNF8, RNFT1, RNPEP, ROM1, ROPN1, RPL39L, RPTN, RRAS2, RSPH1, RTKN2, RUNDC3A, RYR3, S100A1, S100A16, S100A2, S100A3, S100P, S1PR3, SACK1G, SAMD11, SAMD12, SAMD5, SAMD8, SANBR, SASH1, SCARF2, SCD5, SCGB3A2, SCLY, SCRG1, SDC1, SEC14L2, SELENBP1, SEMA4F, SERF1A, SERINC2, SERPINA1, SERPINA3, SERPINB13, SERPINB5, SERPINC1, SESN3, SFN, SGK3, SGO1, SH3BP4, SH3GL3, SHB, SHE, SHF, SHISA2, SHISA3, SHISA5, SIGLEC10, SIKE1, SINHCAF, SIPA1L3, SKA2, SKA3, SKIL, SKP1, SLC16A6, SLC16A9, SLC1A6, SLC20A1, SLC20A2, SLC22A16, SLC22A23, SLC22A31, SLC27A6, SLC30A3, SLC35F3, SLC38A3, SLC39A10, SLC39A8, SLC3A2, SLC40A1, SLC44A1, SLC46A1, SLC49A4, SLC4A1, SLC4A3, SLC5A10, SLC5A3, SLC5A8, SLC7A1, SLC7A11, SLC7A5, SLC7A8, SLCO3A1, SLFNL1, SLN, SLPI, SMAD6, SMAD7, SMC4, SMCO4, SMCP, SMOC1, SMPDL3B, SMTNL2, SNCAIP, SOHLH2, SORBS1, SORCS2, SORCS3, SORL1, SOSTDC1, SP6, SP8, SPA17, SPATA22, SPECC1, SPIN2B, SPIN4, SPINK13, SPINK7, SPOCK1, SPSB1, SPTLC3, SST, SSTR1, SSTR2, SSX2IP, STARD4, STIM2, STK31, STK39, STMN1, STON1, STOX1, STX19, STYXL1, SUFU, SUGT1, SULF2, SUV39H2, SVIP, SYNGR4, SYT7, SYTL2, TAF9B, TARP, TARS1, TAS1R3, TBX1, TCEAL7, TCF7, TCHH, TCHHL1, TCP11L1, TCP11L2, TDRD10, TEKT2, TENM2, TENT5B, TESC, TEX48, TEX53, TGFB2, TGM3, TGM6, TH, THAP3, THAP8, THBS1, THBS2, THRB, THSD4, TIAM1, TIAM2, TLCD5, TLE1, TM4SF1, TM4SF19, TMC7, TMCC2, TMEM130, TMEM132A, TMEM164, TMEM217, TMEM59L, TMSB15A, TMTC1, TNC, TNFRSF11B, TNFRSF12A, TNIK, TNN, TNRC18, TP53I3, TP63, TPM1, TPP1, TPRA1, TPST2, TPTE, TRABD2B, TREM1, TRIM15, TRIM31, TRIM39, TRIM59, TRIM6, TRIM9, TRIP11, TRNP1, TRPM6, TRPS1, TRPV6, TRUB1, TSC22D2, TSPYL5, TTLL8, TUBB2A, TUBB3, TUBB8, TUSC3, TXNRD1, UBE2C, UBE2D1, UBE2H, UBFD1, UCK2, UCP2, UCP3, USH1G, USP38, USP6NL, VDR, VGF, VSIG8, VSNL1, VTCN1, WBP1, WDR62, WEE1, WFIKKN1, WIPI1, WLS, WNK4, WNT10B, WNT11, WNT2B, WNT3, WNT5A, WTIP, XK, YWHAQ, ZAR1, ZDHHC12, ZFP36L1, ZFTA, ZFTRAF1, ZNF185, ZNF285, ZNF322, ZNF365, ZNF397, ZNF404, ZNF442, ZNF528, ZNF544, ZNF562, ZNF587B, ZNF610, ZNF618, ZNF664, ZNF667, ZNF697, ZNF703, ZNF768, ZNF793, ZNF880, ZNRF2, ZPR1, ZSCAN12, ZWINT

Column: Data_Sheet_2.xlsx-18_Validation_studies-Unnamed_1; Data_Sheet_2.xlsx-18_Validation_studies-Unnamed_4
Caption: a threshold cut off of value log2FC > | 1| and q-value < 0.05 (**Supplementary II-6**)  Click here for additional data file
Genes (483): ABCA1, ABCA3, ABCC3, ACAD8, ACOX2, ACSL1, ACY1, ADAM33, ADAM8, ADAMTS1, ADCK1, ADHFE1, AFF3, AKIRIN2, AKR1C3, ALDH4A1, AOX1, APCDD1L, APLN, APOBEC3G, ARHGAP15, ARHGAP28, ARL4C, ARL8B, ARMCX2, ATF5, ATMIN, ATP13A2, ATP6V1C1, ATP6V1D, AUTS2, B3GNT5, B3GNT8, BAG2, BAIAP2L1, BAIAP2L2, BAMBI, BAZ1A, BEX4, BFSP1, BMP2, BNC1, BNC2, BRCA1, C1QTNF6, C1S, C1orf162, C1orf53, C1orf54, C2, C3orf70, CALB2, CALD1, CAMK2N1, CARD10, CARD8, CASP1, CCDC34, CCDC80, CCNA2, CCNG1, CCNO, CD14, CD163, CD164, CD68, CDKN1C, CDKN2AIP, CEP55, CEP72, CHAC1, CHCHD10, CHCHD7, CIB1, CITED4, CKB, CLCN7, CLDN11, CLDN20, CLIC2, CLIC4, CLIP3, CLMB, CMTM7, CNTN3, COL1A1, COL24A1, COL5A1, COL6A1, COL6A2, COL8A1, COL8A2, CORIN, CORO7, CPXM1, CPXM2, CPZ, CRISPLD2, CSDC2, CTHRC1, CTNNBIP1, CTSA, CTSH, CTSK, CXCL10, CXCL12, CYB561D2, CYB5A, CYP27A1, CYP27B1, CYP2R1, CYP4F3, DACT3, DAZL, DCBLD1, DCXR, DDB2, DDIT4L, DENND3, DEPDC7, DGCR6L, DHCR7, DIAPH3, DISP2, DKK2, DOK4, DPH3, DPT, DUSP14, DUSP8, DYNC1I1, E2F2, EAF1, ECHDC2, EFHD1, EGFL6, EIF2S2, EIF4EBP1, ELOVL5, ENC1, ENG, ENPP1, EPB41L3, EPHB3, FABP3, FAM107B, FAM171A1, FASN, FBLIM1, FBLN2, FBLN5, FCGRT, FCRLA, FDFT1, FGF5, FHOD1, FHOD3, FILIP1, FKBP11, FKBP7, FLI1, FLNC, FLT3LG, FMOD, FTL, FUCA1, FUNDC1, FXYD5, FZD8, GAA, GADD45G, GAL, GALC, GALNT14, GALNT3, GAS2L3, GIMAP2, GJA1, GJA3, GK5, GLYCTK, GMCL1, GMFG, GPR161, GPR183, GPR68, GRN, GSDMB, HACL1, HAS3, HCLS1, HEPH, HES4, HES6, HIBADH, HIF1A, HLA-DMB, HLA-DPA1, HLA-DRB3, HLA-G, HMGA2, HOMER1, HOXD9, HS1BP3, HSD17B11, HSPA2, HSPB3, HYCC1, ICAM1, ICAM2, ICAM3, ID3, IFI30, IFITM1, IFITM2, IFITM3, IGDCC4, IL11RA, IL18R1, IL32, IL4I1, IMPA2, IRF1, IRF9, IRX2, IRX6, ISCA1, ISG15, ITM2C, ITPKA, ITPR1, JAG1, KAZALD1, KBTBD11, KCNIP3, KCTD12, KCTD6, KIAA1671, KIAA2013, KIF4A, KIF5C, KIT, KRT75, KRT86, KRTAP1-3, LAMB1, LAMB2, LAP3, LAYN, LCE2A, LCE4A, LCP1, LDB2, LEF1, LGR4, LHPP, LIFR, LMNB2, LOX, LRP1, LRRC8C, LY6E, LYL1, LYPD6, LYPD6B, LZTS1, MAP3K8, MAPT, MARCKSL1, MCOLN3, MEOX1, MFAP4, MGAT1, MGST3, MICA, MICAL2, MICB, MISO1, MLLT11, MME, MMP23B, MN1, MOXD1, MR1, MRGPRF, MSX1, MSX2, MTSS1, MYO1B, MYOZ3, MYPN, NAGLU, NAGPA, NAV2, NDUFC2, NETO2, NFE2, NFIL3, NLGN1, NLRP3, NME5, NMT2, NR1H3, NRAS, NRXN2, NT5DC2, NTN4, OAS1, OBSCN, ODC1, OLFML2A, OLFML3, OPLAH, OSR1, OXA1L, OXCT2, P2RX4, P2RX7, PAM, PARM1, PARP9, PATL2, PBX1, PCBD1, PDGFRA, PDGFRB, PDIA5, PDLIM4, PGD, PGM1, PHGDH, PHKA2, PHLDA1, PHLDA2, PHYH, PIK3CD, PIM2, PITX1, PLA2G4C, PLAUR, PLCD1, PLOD2, PLOD3, PODN, PPARGC1B, PPFIA4, PPM1M, PPP1R14A, PPP1R3C, PRC1, PREX1, PRICKLE1, PROCR, PRRX1, PRTFDC1, PSD4, PSMB10, PSMC1, PSRC1, PTGDS, PTGFR, PTGIR, PTN, PTPRM, PTPRO, PXDN, PYGL, QPRT, RAB33A, RAB3IL1, RAC2, RACGAP1, RAI14, RAMP1, RASA3, RAVER1, RBM38, RCAN2, RCL1, RERG, RNF182, RNF41, ROPN1, RPL28, S100A3, S100A4, SCAP, SDC1, SELENBP1, SEMA3B, SERINC2, SERPING1, SFRP2, SGSH, SH2B3, SH3GL3, SHB, SHISA5, SKP1, SLC15A3, SLC22A23, SLC25A34, SLC26A6, SLC2A3, SLC39A8, SLC40A1, SLC7A8, SLITRK4, SMAD6, SMARCD3, SMOC1, SNCAIP, SPIN4, SPOCK1, SPTLC3, SRGN, SSTR1, ST3GAL1, STAT3, STK10, STK39, STMN2, STON1, SULF2, SVEP1, SYTL2, TAPBP, TCEA3, TGFB2, THAP8, THBS2, THBS4, THSD4, TIAM2, TIMP2, TM4SF1, TMEM132A, TMEM135, TMOD1, TNC, TNFAIP2, TNFRSF11B, TNFRSF1B, TNFSF13B, TP53I3, TPM1, TPP1, TPST2, TRIB2, TRIM39, TRIM6, TRIM9, TRIP11, TSPYL5, TUBB3, TWIST2, TXNRD1, UBE2C, UCP2, VGLL3, VSNL1, VWCE, VWF, WDR81, WEE1, WIPI1, WNT2B, WNT3, WNT5A, ZBTB47, ZDHHC12, ZDHHC14, ZFP36L1, ZFP36L2, ZIC4, ZNF185, ZNF521, ZNF544, ZNF562, ZNF618, ZNF697, ZNFX1, ZSCAN12

Column: Data_Sheet_2.xlsx-18_Validation_studies-Unnamed_7
Caption: a threshold cut off of value log2FC > | 1| and q-value < 0.05 (**Supplementary II-6**)  Click here for additional data file
Genes (188): ACOX2, ACY1, ADAM8, AFF3, AKIRIN2, ALDH4A1, AOX1, APCDD1L, ARHGAP15, ARHGAP28, ARL4C, ARMCX2, ATMIN, ATP6V1C1, ATP6V1D, BAIAP2L1, BAIAP2L2, BAMBI, BAZ1A, BFSP1, BNC1, C1orf162, C3orf70, CALB2, CAMK2N1, CARD10, CASP1, CD164, CEP72, CIB1, CLDN11, CLDN20, CLMB, COL5A1, COL8A1, COL8A2, CORIN, CSDC2, CTHRC1, CTNNBIP1, CYB561D2, CYP2R1, CYP4F3, DDB2, DISP2, DOK4, DUSP14, DYNC1I1, EGFL6, ELOVL5, ENPP1, EPB41L3, EPHB3, FGF5, FILIP1, FKBP11, FKBP7, FUCA1, FUNDC1, GALNT14, GJA3, GK5, GLYCTK, GPR183, HACL1, HEPH, HIF1A, HLA-DMB, HLA-DPA1, HLA-DRB3, HS1BP3, HSPA2, HSPB3, HYCC1, ICAM2, ICAM3, IL18R1, IMPA2, ISCA1, ITPKA, ITPR1, KCTD12, KIAA1671, KIAA2013, KIF5C, KRT75, KRTAP1-3, LAMB2, LAP3, LAYN, LCP1, LGR4, LIFR, LRRC8C, LYL1, LZTS1, MARCKSL1, MEOX1, MICA, MICB, MLLT11, MME, MSX1, MSX2, MYO1B, MYPN, NETO2, NFIL3, NLGN1, NLRP3, NME5, NRXN2, OBSCN, OXCT2, PDIA5, PDLIM4, PGM1, PHLDA1, PIK3CD, PIM2, PITX1, PLAUR, PPM1M, PPP1R3C, PREX1, PROCR, PSMC1, PTPRO, PYGL, RAMP1, RASA3, RCL1, RNF41, RPL28, S100A3, SCAP, SDC1, SELENBP1, SEMA3B, SERINC2, SFRP2, SH2B3, SH3GL3, SLC22A23, SLC26A6, SLC2A3, SLC39A8, SLC40A1, SLC7A8, SLITRK4, SMAD6, SMOC1, SNCAIP, SPOCK1, SRGN, SSTR1, ST3GAL1, STMN2, SULF2, SVEP1, SYTL2, TAPBP, TCEA3, THAP8, THBS2, TIAM2, TNFRSF11B, TNFRSF1B, TP53I3, TPP1, TPST2, TRIB2, TRIM6, TRIM9, TRIP11, TSPYL5, TUBB3, TXNRD1, UCP2, VGLL3, WIPI1, WNT2B, WNT3, ZBTB47, ZDHHC12, ZFP36L1, ZNF544, ZNF618

Column: Data_Sheet_2.xlsx-18_Validation_studies-Unnamed_14; Data_Sheet_2.xlsx-18_Validation_studies-Unnamed_17
Caption: a threshold cut off of value log2FC > | 1| and q-value < 0.05 (**Supplementary II-6**)  Click here for additional data file
Genes (163): ABCC3, ABCG1, ABHD12B, ADAM28, ADGRB1, AKNA, AOX1, ARHGAP28, ARHGAP9, ATP10A, ATP13A4, ATP8A2, B4GALNT2, BARX2, BATF, BCL6, BNC2, BRCA1, BTC, C1R, C1S, C7, CA2, CAPNS2, CASP1, CBLN2, CCDC80, CD163, CD209, CD53, CD68, CD74, CDKN2B, CELF2, CHST2, CORIN, COTL1, CPA3, CRISPLD2, CTNND2, CTSH, CWH43, CYP39A1, CYSRT1, CYTIP, DACH1, DEGS2, DENND3, DNAJB5, DSC2, E2F2, ECM1, EFNA5, EGLN3, EGR1, FAM107A, FCGR2A, FGF1, FGR, FLRT3, FZD3, FZD6, GPC6, HCLS1, HDC, HILPDA, HLA-DRB1, HSPA2, ICAM1, IFI30, IGSF9, IKZF1, IL18R1, IRAK3, ITGAX, JAK3, JCAD, KCNJ18, KCNK10, KIF21B, KLHL6, KPRP, KRT16, LAPTM5, LCE2A, LCE2B, LCE2C, LCE2D, LCP2, LGR5, LHFPL1, LHX2, LOX, LRAT, LRATD1, MFSD12, MMP19, MRC1, NCCRP1, NKAIN3, NLRP3, OBSCN, OSBP2, OXGR1, PALMD, PARM1, PAX1, PDE4A, PDZRN3, PFKP, PHKA2, PIK3CD, PPFIA4, PPFIBP2, PPP1R1C, PREX1, PRICKLE1, PRRX2, PTGDS, PTPRC, PTPRT, RASA3, RELB, RGMA, RIMS2, RNASE7, RUNX1T1, SAMSN1, SASH3, SFRP2, SHF, SHISA2, SLA, SLAMF1, SLC16A3, SLC22A16, SLC35F3, SNED1, SOSTDC1, SRGN, ST3GAL1, STK10, STMN2, STOM, TBX1, TBX18, TGFB2, THBS2, TIMP1, TLR2, TMEM132A, TMEM86A, TNFRSF1B, TP73, TPSAB1, TRPM6, TRPV6, TTYH2, VGLL3, VSNL1, VTCN1, WFDC5, ZFP36L1

Column: Data_Sheet_2.xlsx-18_Validation_studies-Unnamed_20
Caption: a threshold cut off of value log2FC > | 1| and q-value < 0.05 (**Supplementary II-6**)  Click here for additional data file
Genes (44): ABCC3, AOX1, ARHGAP28, BNC2, BRCA1, C1S, CASP1, CCDC80, CD163, CD68, CORIN, CRISPLD2, CTSH, DENND3, E2F2, HCLS1, HSPA2, ICAM1, IFI30, IL18R1, LCE2A, LOX, NLRP3, OBSCN, PARM1, PHKA2, PIK3CD, PPFIA4, PREX1, PRICKLE1, PTGDS, RASA3, SFRP2, SRGN, ST3GAL1, STK10, STMN2, TGFB2, THBS2, TMEM132A, TNFRSF1B, VGLL3, VSNL1, ZFP36L1
